Source: Rummagene, which extracts columns of genes from supplementary tables. Genes are given as human symbols even where the study used another organism, and not in the table's order.

Genes (12): AFP, AXIN2, CDX1, CDX2, FOXA2, GAPDH, GATA4, LYZ, MSX1, POU5F1, SOX17, TBXT
Column: pone.0200657.s007.docx-0-Gene_name
Caption: 50 ng/μl and gene expression was detected with specific taqMan Probes (Thermo Fisher Scientific) (**S2 Table**)  List of TaqMan probes used in the real-time PCR experiments (See Materials and methods).(DOCX)  Click here for additional data file

Genes (309): A2M, AASS, ABCA1, ABCB1, ACTA2, ACTC1, ADAMTS8, ADH5, ADM, AGR2, ALDOA, ANGPTL3, ANKRD1, ANKRD45, ANXA1, ANXA2, ARID5B, ARL4A, B2M, B3GNT7, BAALC, BAHCC1, BAZ2B, BBS5, BMP4, BNIP3, C1orf54, C6orf62, CALB1, CCDC125, CCDC152, CCDC167, CCDC186, CCDC50, CCDC80, CCL2, CCN1, CCN2, CCND1, CCND2, CD47, CD99, CDH11, CDH2, CDH6, CDK17, CEACAM6, CEBPZ, CENPN, CEP85L, CFAP298, CGNL1, CLC, CNMD, COL1A1, COL1A2, COL2A1, COL3A1, COL5A2, COL6A1, COMMD2, CP, CPED1, CRABP1, CRKL, CSPG5, CXCL5, CXCR4, CYP1B1, DACH1, DBT, DCN, DCX, DHRS3, DYNLT1, DZIP1L, EBF2, ECI2, EFNA2, EIF3A, EMC4, EOMES, EPHA4, EPHA7, ERBB4, ERG28, ERH, ESRP1, EXPH5, FABP1, FABP3, FABP7, FBXW7, FGF9, FILIP1, FKBP14, FKBP7, FLRT3, FN1, FNIP1, FREM1, FRK, FSIP2, FST, FXYD3, GAPDH, GJA1, GNG11, GOLGB1, GSTM3, H1-1, HBG1, HBG2, HEPH, HESX1, HMCN1, HNRNPA2B1, HOXA3, HPGD, IFITM1, IKZF2, ITGB1, ITPRID2, LARGE2, LARP7, LDHC, LGI1, LIFR, LLPH, LPAR6, LRFN5, LRRC69, LRRN3, LUM, MACC1, MAP3K5, MAP3K7, MDGA2, MEIS1, MET, MGAT4C, MRPS21, MT1M, MT1X, MTIF2, MYL12A, MYOF, NAGA, NDUFAF7, NEDD9, NKAIN2, NOP10, NPFFR2, NQO2, NR2F1, NR2F2, NRIP1, NUCLEOLIN, NUPR1, OAF, OBSCN, ONECUT2, OTX2, PAPLN, PARD3B, PARM1, PCDHGA10, PDE1A, PDGFA, PGGHG, PHACTR3, PHOX2B, PLA2G4C, PLAGL1, PLCB1, PLD1, PLEKHA4, POLR3K, POSTN, POU3F2, PPP1R3B, PPP3CA, PQBP1, PRDM7, PRKG1, PRTG, QPCT, RAB25, RABGAP1L, RBMS3, REG1A, RELL1, RIN2, RNASE4, RNF20, RPL18, RPL22L1, RPLP0, RPLP1, RPLP2, RPS18, RWDD2B, S100A10, S100A6, SAGE1, SCG2, SCG5, SCGB3A2, SCN3A, SCRN1, SDCBP, SEMA3C, SEMA6A, SENP2, SERINC5, SERPINA5, SET, SFRP1, SFRP4, SH3KBP1, SKIDA1, SLC2A1, SLC39A8, SLC9A5, SLCO1A2, SLN, SNRNP25, SNRPD2, SOX4, SOX6, SP140L, SP5, SPINK1, SPINK5, SPP1, SRP9, STMN2, SYNGR1, TACC1, TARP, TBC1D9, TCIM, TERF1, TFF1, TFF2, TFF3, TFPI, TFPI2, TGFB2, THAP10, TMCC1, TMEM216, TMSB10, TMSB15A, TMSB4X, TMSB4Y, TNC, TNFAIP6, TNFRSF11B, TNS3, TRPC4, TSC22D3, TSHZ1, TSLIG3A, TSPAN1, TSPAN8, TSPO, TSTD1, TUBB2A, TUBB2B, UBE2T, UGP2, UXS1, VCAN, VIM, VMP1, WDR72, WLS, WNK1, YBX1, ZFP36L1, ZNF10, ZNF106, ZNF107, ZNF140, ZNF248, ZNF26, ZNF267, ZNF268, ZNF280D, ZNF300, ZNF311, ZNF329, ZNF33A, ZNF439, ZNF486, ZNF516, ZNF585A, ZNF605, ZNF649, ZNF667, ZNF680, ZNF708, ZNF732, ZNF84, ZNF844, ZNF875, ZNF883, ZNF891
Column: pone.0200657.s008.xlsx-Sheet1-Unnamed_1
Caption: HIOs, compared to only 322 genes differentially expressed between normal and mutant undifferentiated cells (**S3 Table**)  Complete list of genes that are dysregulated in APC+/+ vs APC +/- iPSC before (blue) and after (red) differentiation into HIOs.Top genes sorted by FDR and called as significantly differentially expressed when meeting thresholds of p value<0.05.(XLSX)  Click here for additional data file

Genes (2052): A1BG, A1CF, A2M, AADAC, AADACL3, ABCA8, ABCB1, ABCC2, ABCC3, ABHD2, ABRACL, ACAA2, ACAD8, ACADS, ACADVL, ACD, ACE2, ACOT13, ACP3, ACRV1, ACSL4, ACSL5, ACTA2, ACTBL2, ACTN4, ACYP1, ADAM12, ADAM17, ADAM18, ADAMDEC1, ADAMTS1, ADAMTS16, ADGRF1, ADGRG6, ADGRG7, ADGRL2, ADGRL3, ADGRV1, ADH1B, ADHFE1, ADIPOR2, ADRA2C, ADTRP, AEBP1, AFDN, AFF2, AFP, AGMAT, AGMO, AGPAT4, AGR2, AGR3, AGT, AGTR2, AGTRAP, AHNAK2, AHSP, AIF1L, AIFM1, AIG1, AK4, AK9, AKAP12, AKAP7, AKNAD1, AKR1B1, AKR7A2, ALB, ALDH18A1, ALDH1A1, ALDH2, ALDH7A1, ALDOA, ALDOB, ALG13, ALG14, ALG8, ALS2, AMN, AMOTL1, ANAPC5, ANG, ANKRD18B, ANKRD22, ANKRD34B, ANKRD40CL, ANKS4B, ANP32A, ANP32B, ANP32E, ANPEP, ANXA1, ANXA10, ANXA13, ANXA2, ANXA3, ANXA4, ANXA6, AOAH, AOC1, AOX1, AP1M2, APBB1IP, APOA1, APOA2, APOA4, APOB, APOBEC1, APOBEC3C, APOC1, APOC3, APOD, APOE, APOH, APOL6, APOM, APOO, ARG1, ARHGAP24, ARHGAP27, ARHGAP28, ARHGAP29, ARHGEF28, ARID3A, ARL1, ARL13B, ARL14, ARL2, ARL3, ARL4C, ARLN, ARMC3, ARMC8, ARMCX1, ARMCX2, ARNT2, ARPC3, ARPP19, ARRDC3, ARVCF, ASAP2, ASCC3, ASCL1, ASL, ASNS, ASPH, ASPN, ATE1, ATF7IP2, ATP10A, ATP10B, ATP1B1, ATP1B3, ATP2B1, ATP2B4, ATP5F1B, ATP5F1C, ATP5MC1, ATP5MC2, ATP5MC3, ATP5MF, ATP5MJ, ATP5MK, ATP5PB, ATP5PD, ATP5PF, ATP6V0A4, ATP8A1, ATP8B1, ATRNL1, ATRX, ATXN10, AURKA, AUTS2, AXDND1, B2M, B3GALT2, B3GALT5, B3GNT3, B3GNT7, BAAT, BAG4, BARD1, BASP1, BAX, BAZ2A, BBOX1, BBS4, BBS9, BCAP31, BCAS1, BCAT1, BCKDHB, BCL10, BCL2L14, BCL2L15, BDH2, BEND3, BEND4, BEX1, BEX2, BEX3, BFSP1, BICC1, BLCAP, BLMH, BLOC1S6, BLTP3B, BMF, BMP2, BMP3, BMP4, BMPR1A, BNIP3L, BOC, BPGM, BPNT1, BRI3BP, BTBD10, BTBD16, BTF3, BTN2A2, BTNL3, BUB1, BZW1, C11orf86, C11orf96, C14orf132, C17orf78, C19orf33, C1GALT1, C1GALT1C1, C1QBP, C1QTNF3, C1orf54, C2orf68, C2orf72, C3orf52, C4BPA, C4BPB, C6orf118, C6orf15, C6orf52, C7, CA1, CA12, CA3, CA4, CADM1, CADM3, CALCOCO2, CALCRL, CALM1, CALM2, CALML4, CALU, CAMK2N1, CAMKK2, CAMSAP1, CAP1, CAPN12, CAPN6, CAPN8, CAPSL, CAPZA1, CARD16, CARD6, CASK, CASP4, CASP5, CASP6, CASR, CASTOR1, CCDC124, CCDC13, CCDC138, CCDC146, CCDC148, CCDC160, CCDC181, CCDC198, CCDC50, CCDC59, CCDC68, CCDC80, CCL15, CCL26, CCL7, CCN1, CCND1, CCNE2, CCNG2, CCNJ, CCT2, CD164, CD24, CD2AP, CD46, CD47, CD63, CD81, CD9, CD99, CD99L2, CDA, CDC14C, CDC42EP3, CDCA2, CDCA8, CDH1, CDH17, CDH2, CDH6, CDH9, CDHR5, CDKL2, CDKN1B, CDKN1C, CDX1, CDX2, CEACAM1, CEACAM5, CEACAM6, CEACAM7, CEBPA, CEBPG, CENPN, CENPV, CEP162, CEP170, CEP43, CEP57, CEP57L1, CEP70, CEP72, CEP85L, CEP89, CEP97, CERCAM, CES2, CETN2, CFAP126, CFAP20DC, CFAP210, CFAP221, CFAP263, CFAP58, CFAP70, CFAP91, CFH, CFI, CFL1, CFL2, CFLAR, CGNL1, CHCHD4, CHCHD7, CHFR, CHML, CHODL, CHPT1, CHRM3, CHST2, CIDEB, CIDEC, CIMAP3, CIMIP6, CKB, CKLF, CKS1B, CLC, CLCA1, CLCN3, CLCN5, CLDN1, CLDN10, CLDN11, CLDN14, CLDN19, CLDN3, CLDN7, CLEC2B, CLEC4E, CLEC7A, CLIC1, CLIC5, CLIC6, CLINT1, CLK4, CLPP, CLRN3, CLU, CLUL1, CLXN, CMAS, CNGA1, CNIH1, CNIH4, CNKSR2, CNMD, CNN3, CNNM4, CNOT2, CNPY2, CNTN1, CNTNAP2, COA5, COBLL1, COG2, COG3, COL12A1, COL17A1, COL18A1, COL1A1, COL1A2, COL2A1, COL3A1, COL4A1, COL4A2, COL4A3, COL4A4, COL4A5, COL5A2, COL6A3, COL8A1, COL9A1, COL9A3, COMMD10, COMMD6, COMT, COPG2, COPS8, COPZ1, CORO2A, COX14, COX17, COX19, COX4I1, COX5B, COX6A1, COX6B1, COX6C, COX7A2, COX7B, COX7C, COX8A, COXFA4, COXFA4L3, CP, CPEB2, CPM, CPN1, CPNE3, CPPED1, CPS1, CPVL, CPXM2, CRACD, CREB3L4, CREB5, CRISPLD1, CROT, CRYBG2, CRYM, CSGALNACT2, CSTB, CSTF2T, CT45A5, CTDSP1, CTPS1, CTSA, CTSE, CTSS, CTSV, CXXC4, CYB5B, CYCS, CYP1B1, CYP2B6, CYP2C9, CYP2S1, CYP2W1, CYP3A5, CYP51A1, CYS1, CYYR1, DACH1, DAP3, DARS2, DAZAP2, DBI, DBN1, DBNDD1, DCAF17, DCAF7, DCBLD2, DCC, DCDC1, DCDC2, DCLK1, DCLRE1B, DCP2, DCPH1, DCUN1D4, DDB2, DDC, DDIT3, DDR1, DDX24, DDX3Y, DDX47, DEAF1, DENR, DEPDC1, DERA, DESI2, DGAT2, DGKA, DHFR, DHRS11, DHRS9, DHX16, DHX30, DHX40, DIMT1, DIXDC1, DKC1, DKK1, DKK3, DKK4, DLGAP1, DLX6, DMAC1, DNAAF9, DNAH7, DNAJC10, DNAJC11, DNAJC15, DNAJC3, DNER, DNM1L, DNM2, DOCK5, DOK5, DPP10, DPY19L2, DPYD, DPYSL2, DRAM2, DRAP1, DRC11, DRC9, DSC2, DSE, DSEL, DSG2, DSP, DST, DTX4, DUOX2, DUOXA2, DYNC2H1, DYNC2LI1, DYNLT1, DYNLT2B, DZIP1, DZIP3, E2F5, EBP, ECEL1, ECHDC1, EDA2R, EDF1, EEA1, EED, EEF1A2, EEF1B2, EFHC1, EFHC2, EFNA1, EFNA2, EFNA5, EFNB2, EGFL7, EGLN3, EGR1, EHF, EHHADH, EID1, EID2, EIF2S2, EIF3F, EIF3I, EIF4G1, ELAVL3, ELAVL4, ELF3, ELF4, ELF5, ELMO1, ELOVL6, ELP1, ELP4, EMC4, EMSY, EMX2, ENDOV, ENPP1, ENPP3, ENTPD5, EPAS1, EPB41L4B, EPCAM, EPHA3, EPS8, ERBB3, ERBB4, ERGIC2, ERH, ERICH3, ERICH4, ERO1A, ERP27, ERP29, ERP44, ERVMER34-1, ESD, ESRP1, ESRRG, ETFB, ETHE1, ETV3, ETV5, EVA1B, EWSR1, EXOSC2, EXOSC8, EXPH5, EXTL2, EYS, EZR, F11R, F2, FABP1, FABP2, FABP6, FAF1, FAM120A, FAM13A, FAM162A, FAM174C, FAM177A1, FAM184A, FAM221A, FAM229B, FAP, FAS, FBLN1, FBN1, FBN3, FBP1, FBXO17, FBXW4, FCER1G, FCGR2A, FCGRT, FDFT1, FDPS, FDX1, FDXR, FER1L6, FERMT2, FFAR4, FGB, FGF13, FGF7, FGFBP1, FGGY, FHL2, FIBIN, FILIP1, FILIP1L, FKBP14, FKBP9, FLNB, FMN1, FMO1, FMO5, FNDC5, FOLR1, FOXA1, FOXC1, FOXD2, FOXF1, FPGT, FREM1, FREM2, FRMD4A, FRMD4B, FSCN1, FSIP2, FSTL1, FSTL5, FTH1, FTL, FTO, FUS, FXYD2, FXYD3, FXYD5, FXYD6, FZD4, FZD7, GABARAP, GABRA2, GAL, GALE, GALNT1, GALNT14, GALNT7, GAP43, GAPDH, GART, GAS1, GAS6, GASK1B, GATA3, GATAD2B, GATC, GATM, GBA3, GBP2, GBP3, GCA, GCLC, GCNT1, GCNT2, GCNT3, GDA, GDE1, GDF9, GDI2, GEMIN2, GET1, GGCT, GHITM, GIPC2, GJA1, GJB1, GJB7, GLI3, GLRA2, GLTPD2, GLUL, GMNN, GNAS, GNG12, GNPTAB, GOLGA3, GOLM1, GOLPH3L, GOLT1A, GOLT1B, GPA33, GPC3, GPC4, GPI, GPLD1, GPR137C, GPR15LG, GPR176, GPR19, GPR35, GPR55, GPR63, GPR87, GPRC5A, GPRIN3, GPX2, GPX3, GPX7, GRB14, GRHPR, GRIP1, GRPEL1, GSDMB, GSKIP, GSTA1, GSTA2, GSTCD, GSTK1, GSTM3, GSTP1, GUCA2A, GUCA2B, GUCY2C, GUSB, GYPA, GYPB, H2AJ, HABP4, HACD3, HADHA, HAL, HAVCR1, HBB, HBD, HBE1, HBG1, HBG2, HDAC1, HDAC4, HDHD2, HEMGN, HEPACAM2, HEPH, HERC3, HGF, HHLA2, HIGD1A, HIGD2A, HINT1, HIP1, HIPK2, HKDC1, HLA-DMA, HLA-DMB, HLA-DOA, HLA-DPB1, HLF, HLTF, HMGA1, HMGCS2, HMGN3, HMGN5, HNF1B, HNF4A, HNF4G, HNMT, HNRNPLL, HOOK1, HOXA10, HOXA3, HOXC10, HOXC11, HOXD3, HOXD4, HOXD8, HOXD9, HPS5, HSCB, HSD17B11, HSD17B12, HSD17B2, HSD3B1, HSF2, HSP90B1, HSPA4L, HSPD1, HSPE1, HTATSF1, HTR2B, HTRA1, HUS1, IARS1, IARS2, ICAM1, ICAM3, ID4, IDH1, IDI1, IFI44, IFI44L, IFITM1, IFITM2, IFITM3, IFNGR1, IFT22, IFT52, IFT56, IFT57, IFT81, IGF1, IGF2BP1, IGFBP3, IGFBP5, IGFBP7, IGFN1, IGSF10, IHH, IKZF4, IL18, IL18R1, IL2RG, IL33, IL33R, IL37, IMMP1L, ING4, INO80C, INPP1, INPP5D, INTS13, INTU, INVS, IPCEF1, IRF2BPL, IRS1, IRX2, IRX3, ISX, ISYNA1, ITGAE, ITGB1, ITGB2, ITIH5, ITM2A, IVNS1ABP, JAM3, JAML, JARID2, JPH1, JUN, KCNIP4, KCNJ1, KCNJ15, KCNJ16, KCNJ2, KCTD7, KCTD8, KCTD9, KHDRBS2, KIAA1549, KIF13B, KIF16B, KIF18A, KIF3A, KIF5B, KIZ, KLF4, KLF5, KLF7, KLHL13, KLHL4, KLHL41, KLHL8, KLK1, KRT18, KRT19, KRT20, KRT23, KRT7, KRT8, LACTB2, LAMA1, LAMA3, LAMB1, LAMB3, LAMC1, LAMC2, LAMP2, LAMP5, LAMTOR5, LAPTM4B, LASP1NB, LCN15, LDB2, LDHA, LDHB, LDOC1, LEMD1, LETMD1, LGALS1, LGALS14, LGALS2, LGALS3, LGALS4, LGI2, LHX1, LHX8, LIMA1, LIMCH1, LIMS1, LIN28B, LIN7A, LIN9, LIPH, LIX1, LLPH, LMAN2, LMBRD1, LMO7, LONRF2, LPAR4, LPCAT3, LPGAT1, LPIN2, LRATD1, LRMDA, LRP12, LRP2, LRP8, LRRC19, LRRC31, LRRC49, LRRC66, LRRC69, LRRIQ1, LRRK2, LRRTM3, LSAMP, LSM3, LSR, LTA4H, LUC7L3, LYAR, LYG2, LYPLA1, MAB21L2, MACC1, MACROH2A2, MAF, MAL, MAL2, MANSC1, MAP1B, MAP3K1, MAP7D3, MAP9, MAPDA, MAPK10, MAPK1IP1L, MAPRE2, MARCHF2, MBIP, MBNL1, MBNL3, MCFD2, MDH2, MDK, MDM2, ME1, MECOM, MEIS1, MEP1A, METAP2, MEX3A, MFSD11, MGA, MGAT4A, MGP, MGST1, MGST2, MGST3, MIA2, MIB1, MICAL2, MICOS10, MISP, MITF, MKI67, MKRN3, MLEC, MLF1, MLLT11, MMAB, MMADHC, MMP1, MMP10, MMP25, MMP7, MNDA, MNS1, MOAP1, MOB3B, MOGAT3, MOK, MORF4L1, MORN5, MPZL2, MRPL13, MRPL16, MRPL35, MRPL42, MRPL50, MRPL51, MRPS17, MRPS18B, MRPS21, MRPS33, MRPS35, MRS2, MRTFA, MS4A8, MSH2, MSMO1, MSN, MSR1, MT1F, MTARC1, MTCH1, MTHFD2, MTMR11, MTR, MTTP, MTURN, MTX3, MUC13, MUC16, MUC17, MUC4, MUCL3, MXD1, MXRA5, MYB, MYBPC2, MYEF2, MYH10, MYH14, MYL12A, MYL12B, MYL6, MYLK, MYO1A, MYO3A, MYO5C, MYOCD, MYORG, NAAA, NACA, NADK2, NALF1, NAPG, NAT2, NAV2, NBEA, NCALD, NCAPG2, NCEH1, NCK1, NCKAP5L, NCLN, NCOA4, NDFIP2, NDNF, NDRG1, NDRG4, NDUFA1, NDUFA12, NDUFA9, NDUFAB1, NDUFB3, NDUFB9, NDUFC2, NDUFS2, NDUFS5, NEBL, NEDD9, NEFM, NEIL2, NEK9, NELL2, NES, NEUROD4, NFE2L3, NFYB, NGDN, NGFR, NHEJ1, NHERF1, NHERF4, NIBAN1, NIF3L1, NIN, NIPSNAP2, NKX6-2, NME5, NMNAT2, NNAT, NOL12, NOP10, NOP56, NOS3, NOSTRIN, NOTCH2, NOVA1, NOX1, NPC2, NPHP1, NPHS2, NPL, NPM1, NPNT, NPY1R, NR0B2, NR1H4, NR1I2, NR2F2, NR3C2, NR5A2, NR6A1, NREP, NRG4, NSA2, NT5E, NTM, NTS, NUBP2, NUCB2, NUDT4, NUMB, NUP107, NUP35, NUP37, NUP85, NUTF2, NXPE2, OAF, OAS1, OAT, OAZ1, OBSL1, OCIAD1, ODAD2, ODC1, OGDHL, OLFM4, OLFML3, OLR1, OMD, ONECUT2, OPCML, OPRK1, ORMDL2, OS9, OSBPL2, OSGEPL1, OSTF1, OTULINL, P2RX4, P2RY14, P3H2, PA2G4, PADI2, PAFAH2, PAG1, PAICS, PAK1, PALM2AKAP2, PAPPA2, PAPSS1, PARM1, PARP1, PARP16, PARP4, PARPBP, PATE2, PAWR, PAX2, PAX8, PBDC1, PBLD, PCCA, PCDH7, PCF11, PCLAF, PCMTD2, PCOLCE2, PCP4, PCSK1, PCSK9, PDCD10, PDCD4, PDE7B, PDGFC, PDGFRL, PDLIM5, PDS5B, PDSS1, PEA15, PEBP1, PENK, PER3, PERP, PFN2, PGAM1, PGGHG, PGK1, PHACTR2, PHACTR3, PHF6, PHGR1, PHLDA1, PHLDB2, PHOSPHO2, PHYH, PI3, PIANP, PIAS3, PIGP, PIGR, PIH1D2, PIK3AP1, PIK3C2G, PIK3R3, PIP5K1B, PITPNB, PITPNC1, PITX1, PKIA, PKIB, PKN2, PKP2, PKP4, PLA1A, PLA2G10, PLA2G12B, PLAAT3, PLAC1, PLAC8, PLAU, PLBD1, PLCB1, PLCB4, PLD3, PLEKHA1, PLEKHG6, PLEKHH1, PLEKHH2, PLIN2, PLIN3, PLK2, PLP1, PLS1, PLSCR4, PLTP, PLXNA4, PLXNC1, PM20D2, PMM2, PNISR, PNMA8A, PNOC, PNRC2, PODXL, POF1B, POLE, POLK, POLR1B, POLR1G, POLR3B, POLR3K, POMP, POP5, POSTN, POU2AF3, PPARG, PPBP, PPFIBP1, PPHLN1, PPIA, PPIL4, PPM1H, PPM1N, PPP1R1A, PPP1R9A, PPP2R2A, PPP2R2B, PPT2, PRAP1, PRDM1, PRDX1, PRDX6, PRELID2, PRELID3B, PRG3, PRG4, PRICKLE1, PRIM1, PRKAA1, PRKAR2B, PRKCA, PRKG1, PRKRA, PROM1, PRR13, PRR15L, PRRX1, PRSS1, PRSS2, PRSS8, PSAT1, PSD3, PSMA4, PSMA5, PSMA6, PSMD1, PSMD2, PSME3, PSPH, PTAR1, PTGDR, PTGES3L, PTP4A1, PTPN13, PTPN14, PTPN3, PTPRD, PTPRG, PTPRR, PTPRS, PTPRZ1, PUM3, PWP1, PYGL, PYROXD1, PYY, QPCT, QSER1, RAB11FIP2, RAB13, RAB29, RAB37, RAB3B, RABEP1, RABGAP1L, RABL6, RAD51AP1, RAI14, RALBP1, RAMP1, RAN, RANBP3L, RAP1B, RARS2, RASSF3, RASSF8, RBBP5, RBM11, RBM3, RBM45, RBMS2, RBP1, RBP4, RCBTB2, RCN1, RDH10, RDH11, REG1A, REG4, REN, RERGL, RESF1, RETREG1, RFC1, RFPL4B, RFTN2, RFX4, RGS17, RHOBTB1, RHOQ, RILPL2, RIMBP2, RIMS2, RIOK3, RIPPLY1, RLN1, RMP64, RNASE1, RNASE6, RNF128, RNF144B, RNF146, RNF150, RNF181, RNF186, RNF34, RNF38, RNF41, ROBO1, ROCK2, ROMO1, RPGRIP1L, RPL18, RPL19, RPL22, RPL22L1, RPL23A, RPL28, RPL29, RPL32, RPL36AL, RPL37, RPL37A, RPL38, RPL39, RPL41, RPL5, RPL6, RPL7, RPL7A, RPLP0, RPLP1, RPLP2, RPN2, RPS12, RPS13, RPS14, RPS15, RPS16, RPS18, RPS19, RPS21, RPS24, RPS26, RPS27L, RPS29, RPS3, RPS6, RPS7, RRBP1, RRP36, RRS1, RSL1D1, RSPO3, RTL8C, RUFY3, RWDD2B, RXFP1, RYR2, S100A10, S100A11, S100A14, S100A4, S100A8, S100A9, S100P, SACK1E, SAGE1, SALL1, SALL2, SAMD15, SAMSN1, SAT1, SATB2, SBF2, SBK1, SC5D, SCAF11, SCAMP1, SCARB1, SCD, SCG3, SCG5, SCGN, SCML1, SCP2, SCPEP1, SCRG1, SCRN3, SDC2, SDC3, SDHC, SDHD, SEC11C, SELENOP, SELENOS, SEMA3A, SEMA4D, SEMA4G, SEMA5A, SEPHS1, SEPTIN10, SEPTIN11, SEPTIN3, SEPTIN6, SERINC2, SERINC3, SERINC5, SERPINA4, SERPINA6, SERPINB1, SERPINB11, SERPINB5, SERPINB6, SERPINB9, SESN3, SESTD1, SEZ6L2, SF3B2, SFMBT1, SFR1, SFRP1, SFRP4, SH2D1B, SH3D19, SH3GL3, SH3KBP1, SHISA6, SI, SIAE, SIGMAR1, SIM1, SIM2, SINHCAF, SLC11A2, SLC12A1, SLC12A2, SLC14A2, SLC16A12, SLC16A2, SLC16A9, SLC17A4, SLC1A1, SLC20A1, SLC22A23, SLC22A3, SLC25A12, SLC25A17, SLC25A3, SLC25A5, SLC26A2, SLC26A3, SLC27A2, SLC34A2, SLC35A1, SLC35A3, SLC35D1, SLC36A1, SLC38A1, SLC39A14, SLC39A4, SLC39A5, SLC39A6, SLC40A1, SLC44A1, SLC44A4, SLC44A5, SLC4A5, SLC51A, SLC51B, SLC5A12, SLC6A13, SLC6A20, SLC7A11, SLC7A4, SLC7A7, SLC7A8, SLC7A9, SLCO1A2, SLCO1B3, SLCO2B1, SLFN13, SLIRP, SLITRK6, SLN, SLPI, SMAD1, SMAGP, SMARCA4, SMIM14, SMIM22, SMIM24, SMIM7, SMLR1, SMPDL3A, SMS, SMUG1, SNRK, SNRNP25, SNRPB, SNRPF, SNX29, SOAT1, SOD1, SORCS3, SORL1, SOSTDC1, SOWAHC, SOX11, SOX4, SOX5, SP100, SP110, SP140, SP140L, SP6, SP8, SPAG16, SPAG17, SPARC, SPART, SPATA13, SPATA17, SPATA4, SPATS2L, SPCS1, SPEF2, SPHKAP, SPINK1, SPINT2, SPON1, SPP1, SPRED1, SPRY1, SPTA1, SPTBN1, SPTSSB, SQOR, SQSTM1, SRGAP1, SRGAP2C, SRI, SRP54, SRP68, SRPK1, SRSF12, SRSF3, SRSF5, SRSF7, SRY, SSBP1, ST6GALNAC1, ST6GALNAC4, ST8SIA4, STARD10, STC1, STEAP1, STK32B, STK36, STMN1, STMN2, STMP1, STOM, STRAP, STS, STX2, STX7, STYK1, SUCLG1, SUCLG2, SULF1, SULF2, SULT1B1, SULT1C2, SULT1E1, SUV39H2, SYBU, SYNE2, SYNPR, SYT11, SYT14, SYTL2, TAC1, TACC1, TACC2, TACC3, TADA1, TAF7, TAF9, TAGLN, TAGLN2, TAOK1, TAOK3, TARP, TARS1, TBC1D19, TBC1D31, TBC1D4, TBC1D9, TBK1, TBPL2, TBX15, TC2N, TCAF1, TCEAL2, TCEAL4, TCF12, TCF7L2, TCIM, TDP2, TENT5A, TEP1, TERF1, TEX9, TFAP2A, TFAP2B, TFAP2C, TFDP2, TFE3, TFF3, TFRC, TGFB2, TGFB3, THBD, THBS2, THBS3, THBS4, THEM4, THSD7B, THUMPD1, TINAG, TINAGL1, TLR5, TM4SF1, TM4SF20, TM4SF4, TM9SF3, TMBIM4, TMBIM6, TMC5, TMCC1, TMCO1, TMED2, TMEM106B, TMEM106C, TMEM107, TMEM141, TMEM144, TMEM176A, TMEM176B, TMEM181, TMEM215, TMEM238, TMEM41B, TMEM45B, TMEM52B, TMEM59, TMEM69, TMEM70, TMEM87A, TMEM97, TMEM98, TMPRSS15, TMPRSS4, TMT1A, TMT1B, TMX2, TNF, TNFAIP6, TNFAIP8, TNFSF10, TNFSF15, TNK2, TNMD, TNNI3, TOB1, TOMM7, TOP1, TPCN2, TPD52, TPI1, TPM3, TPMT, TPRKB, TRABD2A, TRAM1, TRAM1L1, TRHDE, TRIAP1, TRIB2, TRIB3, TRIM13, TRIM2, TRIM23, TRIM31, TRIM55, TRIT1, TRO, TRPS1, TSC22D1, TSGA10, TSLIG1, TSPAN1, TSPAN12, TSPAN2, TSPAN3, TSPAN6, TSPAN8, TSPYL5, TST, TTC27, TTC39B, TTI1, TTL, TTLL6, TTR, TUBA1A, TUBA1B, TUBA1C, TUBAL3, TUBB, TUBB2B, TUBB6, TWF1, TXK, TXN, TXNDC17, TXNL4A, TXNRD1, UBA52, UBAP2, UBC, UBD, UBE2H, UBE2L3, UBE2N, UBE4A, UBXN2B, UBXN4, UCHL1, UFSP2, UGDH, UGP2, UGT2A3, UGT2B15, UGT2B17, UGT2B7, UMPS, UNC13A, UNC13C, UNG, UPF3B, UPK1B, UQCC2, UQCR10, UQCRC2, UQCRH, UQCRQ, USP14, USP44, USP7, UTRN, VAMP8, VAT1, VAV3, VCAM1, VCAN, VDAC1, VEPH1, VEZT, VIL1, VIM, VKORC1, VNN1, VPS13C, VPS29, VSIG1, VSIG10, VSNL1, VTCN1, VWDE, WARS1, WASHC4, WBP11, WDR47, WDR72, WDR91, WFDC2, WNK1, WNK3, WNK4, WSCD1, WT1, WWTR1, XK, XKR9, XPNPEP2, XPO5, XRCC2, XRN2, YAE1, YTHDC2, ZBBX, ZBED1, ZBTB10, ZBTB18, ZC3H13, ZC3HAV1, ZCCHC17, ZDBF2, ZDHHC2, ZDHHC20, ZDHHC23, ZEB1, ZFAND2A, ZFP14, ZFP2, ZFP36L1, ZFP36L2, ZFP57, ZFP69B, ZFPM2, ZG16, ZGRF1, ZIC2, ZIC5, ZNF10, ZNF107, ZNF12, ZNF138, ZNF140, ZNF146, ZNF148, ZNF22, ZNF223, ZNF229, ZNF248, ZNF260, ZNF268, ZNF280A, ZNF280B, ZNF280D, ZNF300, ZNF311, ZNF32, ZNF329, ZNF33A, ZNF33B, ZNF385B, ZNF397, ZNF398, ZNF404, ZNF415, ZNF439, ZNF486, ZNF503, ZNF521, ZNF585A, ZNF605, ZNF611, ZNF618, ZNF626, ZNF627, ZNF675, ZNF680, ZNF682, ZNF708, ZNF709, ZNF770, ZNF791, ZNF829, ZNF83, ZNF84, ZNF844, ZNF875, ZNF883, ZNF92, ZNRF3, ZPLD1, ZSCAN9, ZZZ3
Column: pone.0200657.s008.xlsx-Sheet1-Unnamed_7

Paper: PMC6053155
